Source: Rummagene, which extracts columns of genes from supplementary tables. Genes are given as human symbols even where the study used another organism, and not in the table's order.

Genes (19): FAU HTR1E PSMD1 RPS13 RPS15 RPS16 RPS17 RPS18 RPS19 RPS20 RPS21 RPS23 RPS24 RPS25 RPS26 RPS27 RPS28 RPS29 RPS5
Column: 12874_2014_1138_MOESM6_ESM.docx-0-Paper; 12874_2014_1138_MOESM5_ESM.docx-0-Unnamed_0
Caption: 5: Table S3 respectively and details of each paper’s analytic reporting in Additional file **6**  Additional file 6: Table S4: Reporting of meta-ethnography analytic phases 3 to 7 in included papers. (DOCX 29 KB)

Paper: PMC4277825
